Paper: PMC4581602
Gene lists read by software from the paper's tables and supplementary files (Rummagene). Names were converted to human gene symbols, whatever the organism studied; row order is not kept.

Column: supp_ddv293_ddv293supp.docx-5-Gene
Caption: Supplementary Data
Genes (17): ABO, ACAD9, BUD23, C8A, CEP170, CFAP92, DNAJC30, EFCC1, MINDY3, OR2M3, OR2M4, SERPING1, STX1A, UBE2L6, VPS37D, YPEL4, ZC3H6
